Paper: PMC6526564
Gene lists read by software from the paper's tables and supplementary files (Rummagene). Names were converted to human gene symbols, whatever the organism studied; row order is not kept.

Column: 6328503.f1.doc-0-GENE
Caption: Supplemental Table 1: primers, probe sequences, and tested methylation sites for all genes. Supplemental Table 2: clinicopathologic parameters of patients with breast cancer in the test and validation sets. Supplement Table 3: clinical pathological characteristics of benign and normal control cases. Supplemental Table 4: methylated frequencies of nine genes in breast cancer tissues from the test and validation sets. Supplemental Table 5: methylation frequencies for the nine genes in breast cancer patients. Supplemental Table 6: the list of coexisting methylated genes in specimens with different histopathological types in breast cancer. Supplemental Figure 1: overview of the analyzed procedure. Supplemental Figure 2: the BSP analysis and the methylated sites chosen for all of the genes. Supplemental Figure 3: differential expression of PCDHGB7 between BC tissues and matched normal breast tissues  Click here for additional data file
Genes (7): CBX7, CDKN2A, HOXA11, HOXD13, MLH1, PCDHGB7, SFN

Column: 6328503.f1.doc-3-
Genes (6): CDKN2A, HOXA11, HOXD13, MLH1, PCDHGB7, SFN
